Gene lists read by software from the paper's tables and supplementary files (Rummagene). Names were converted to human gene symbols, whatever the organism studied; row order is not kept.

Genes (126): CDC40 KIF13A GPR156 COL27A1 NOX3 MYO1C SRP68 TARM1 DOP1B DPYSL5 LRP4 RUSC1 MORC3 SLC6A8 DNAH2 FCRLA EGR1 USP16 PPEF2 HUNK SGK3 NOL10 ATP1A4 RBBP6 BMP8B SPATS2 CCP110 MRPL15 DNAH8 RIPPLY3 SEC23B FCGR2B ZNF292 FAM133B NNT MYLK ADAMTS5 ADAMTS1 NOTCH3 DNAJB8 CLCN7 ASNSD1 LTN1 RASGRF1 FSHB NSMCE2 DDR2 SFI1 DOCK9 KCNK10 CHST9 SP110 SP140 XRCC1 UBA7 LTK CNGB3 ARID5B PURB RHOB TTC21B CORIN MROH2A RRS1 RPL9 MDN1 TCHP MAGI3 BMP4 DLGAP4 CELF3 HYOU1 GSPT2 TTC3 SOX6 ATP1A2 SCAF4 GSS SLC24A5 CBR1 MED13 PRDM9 FMNL3 SHANK2 FUT7 MDH2 NUP98 EVA1C OGFR VDAC1 LAMA2 CHD7 UGT1A1 TMEM120A GART DIAPH1 PALM3 NRCAM CD244 PSMD5 NEK8 CAMSAP3 ERI1 KCNJ10 DPH1 STAMBP SPR SNRNP70 JADE3 RRP1B F5 PIGP AKAP8L TJP3 AKAP6 HYDIN HSPA13 SAMSN1 RASSF10 PPIP5K1 NEGR1 ANKRD55 SELENBP1 HTR6 CP TNF
Column: 13046_2022_2337_MOESM7_ESM.xlsx-Sheet_1-anno_gene
Caption: listed in Table S2 and S3 (analysis I, GATK pipeline) and Table S4 and **S5**  Additional file 7

Genes (82): AFF1 EPG5 NUP214 LHX2 ADGRA1 PDE4D UQCRH GPR176 SPRR1B CTBP2 TDP2 LRP2 ANAPC2 AKAP9 PRB1 LEMD1 HSPG2 NSMAF MUC6 NDUFS2 HDAC9 DNAH8 NALCN TNRC6C SSH1 HJURP PIGP XIRP2 ROCK2 ARID3A MUC5AC CPB1 PLEKHA1 LOXHD1 GAL3ST3 KNTC1 MPZ HDAC1 DAB1 ERI1 PHACTR4 TMEM182 TEX15 TUT4 ANK2 MNS1 USP45 KRTAP4-9 NOL12 FLNC PVR BABAM2 RPUSD4 PAWR MROH2A TMEM202 SMAD7 WRN ANKRD23 BAZ1B MUC4 KIF14 CHST7 PYGM CD244 UNC45B ITLN1 MACF1 DHX15 CTR9 CFAP43 SGK3 ANKRD28 SLC13A1 CDCP1 ANO1 PARD3B EMILIN3 STAB2 SP140 IQCE ERICH1
Column: 13046_2022_2337_MOESM6_ESM.xlsx-Sheet_1-anno_gene
Caption: mutations were listed in Table S2 and S3 (analysis I, GATK pipeline) and Table **S4**  Additional file 6

Genes (15): CHST7 FLNC PYGM LOXHD1 PVR BAZ1B ARID3A XIRP2 NALCN TMEM202 HDAC1 ROCK2 MUC5AC KIF14 LRP2
Column: 13046_2022_2337_MOESM8_ESM.csv--anno_gene
Caption: BCFtools pipeline. We also identified overlapping mutations detected by both pipelines (Fig. S4, Table **S6**)  Additional file 8

Genes (26): KCNK10 TTC3 DOP1B CORIN HYDIN LAMA2 SAMSN1 FMNL3 USP16 LTN1 MORC3 SCAF4 HUNK HSPA13 RHOB EVA1C XRCC1 COL27A1 SLC6A8 CLCN7 ADAMTS1 ADAMTS5 PIGP ANKRD55 SRP68 GART
Column: 13046_2022_2337_MOESM9_ESM.csv--anno_gene
Caption: We also identified overlapping mutations detected by both pipelines (Fig. S4, Table S6 and **S7**)  Additional file 9

Paper: PMC8976353
